Paper: PMC4545999
Gene lists read by software from the paper's tables and supplementary files (Rummagene). Names were converted to human gene symbols, whatever the organism studied; row order is not kept.

Column: pone.0135855.s002.docx-0-Gene
Caption: DNA sample of each proband by polymerase chain reaction (PCR), using gene-specific oligonucleotide primers (**S1 Table**)  Gene-specific oligonucleotide primers for all exons, flanking introns, and minimal promoter regions of HNF4A, GCK, HNF1A, PDX1, HNF1B, and NeuroD1.(DOCX)  Click here for additional data file
Genes (5): GCK HNF1A HNF1B HNF4A PDX1
